Paper: PMC8657687
Source: Rummagene, which extracts columns of genes from supplementary tables. Genes are given as human symbols even where the study used another organism, and not in the table's order.

Column: ijms-22-12888.nxml--Gene_Name
Caption: influence of oxidative stress (with and without 2-Cys PRDX inhibition) were detected and identified (**Table 1**)  Identified proteins showing changes in oxPTMs caused by inhibition of 2-Cys PRDXs with Con A and/or oxidative stressSPAM1PKMCCT2ACO2CCT3SDHAPKCCINCPQHSPD1ATP5F1AACRENO1ALDOAGAPDHSUQCRC1CSPGAM2ACADMZPBPPDHBCAPZBLDHAL6BCYB5D1ATP5PDTUBA3TUBB4B
Genes (27): SDHA HSPD1 CCIN GAPDHS ENO1 TUBB4B CYB5D1 PKM ATP5F1A ATP5PD TUBA1A UQCRC1 PGAM2 SPAM1 CAPZB CCT2 LDHAL6B ACADM ACO2 PDHB A4GALT ZPBP CS CCT3 ALDOA ACR CPQ
